Paper: PMC4970828
Source: Rummagene, which extracts columns of genes from supplementary tables. Genes are given as human symbols even where the study used another organism, and not in the table's order.

Column: CAS-107-619-s006.docx-0-Table_S2_Differentially_expressed_genes_between_two_phenotypes_top-ranked_50_genes
Caption: Table S2. Differentially expressed genes between two phenotypes (top‐ranked 50)  Click here for additional data file
Genes (12): ARMCX6 CAVIN3 CHST11 DMKN MAOB NBR1 S100A4 SERPINI1 TPK1 TRAPPC2 TRIB2 ZBED2

Column: CAS-107-619-s006.docx-0-Table_S2_Differentially_expressed_genes_between_two_phenotypes_top-ranked_50_genes_4
Caption: Table S2. Differentially expressed genes between two phenotypes (top‐ranked 50)  Click here for additional data file
Genes (47): ABCB1 AKT3 BMP5 CBS CHFR CHN1 CHST11 CLDN11 CRABP1 CSRP2 DLL3 DPYSL3 ELAVL2 ELOVL5 FADS1 FHOD3 FNBP1 GAL GPX7 HBQ1 HDGFL3 HPDL HTRA1 IGDCC4 KLRC1 LEF1 MAP7D2 MYH7B NELL2 NKD1 PARVB PLEKHO1 RRAGD SERPINF1 SERPINI1 SLC16A10 SLC35G2 SNAI2 SNAP25 TCF4 TMEM163 TMEM47 TUBB6 UCHL1 VIM ZNF595 ZNF853

Column: CAS-107-619-s006.docx-0-Table_S2_Differentially_expressed_genes_between_two_phenotypes_top-ranked_50_genes_8
Caption: Table S2. Differentially expressed genes between two phenotypes (top‐ranked 50)  Click here for additional data file
Genes (47): AKT3 APOC2 BMP5 CBS CD8B CDH13 CHN1 CHST11 CLDN11 CSRP2 CST7 DLL3 DNAJC12 DPYSL3 ELAVL2 ELOVL5 EMP3 ERVMER34-1 ETV1 FBXO17 FHOD3 HBQ1 MAGEA12 MAP1B MAP7D2 MCTP1 MYH7B NELL2 NKD1 PCDH19 PDLIM4 RBP1 SERPINF1 SERPINI1 SIX1 SLC43A3 SNAI2 SSBP2 TCEA2 TMEM163 TMEM47 TRAPPC2 TRIB2 UCHL1 VIM ZNF134 ZNF853

Column: CAS-107-619-s006.docx-1-Table_S2_continued
Caption: Table S2. Differentially expressed genes between two phenotypes (top‐ranked 50)  Click here for additional data file
Genes (38): ABCB1 AGR2 CACNB2 CBR1 CDC50B CDH17 CLOCK COCH CTSH EPDR1 EPM2AIP1 FBP1 FOXA1 GALC GLUL GSTM3 HTRA1 IFI27 LDHB LEF1 LRATD1 MID2 MLH1 PCSK6 PELI1 PLAAT3 PLBD1 PSMB8 RETREG1 SCCPDH SMAP1 STXBP6 TAPBPL TSPAN8 TUBB6 VIL1 WNT5B ZNF701

Column: CAS-107-619-s006.docx-1-Table_S2_continued_4
Caption: Table S2. Differentially expressed genes between two phenotypes (top‐ranked 50)  Click here for additional data file
Genes (47): ACSM3 AGR2 AHNAK C1orf21 CAMK2N1 CBLC CD9 CDH1 CDKN1A CLDN7 F2RL1 FOXA1 GPX1 GRHL2 GRHL3 IL18 KCNK1 KCNQ1 LGALS3 LGALS4 LXN MECOM METRNL MGMT MGST1 MLPH NIPAL2 NMU NT5E OSBPL10 PDLIM1 PHLDA2 PROCR PTGR1 RAB25 S100A14 S100A6 SERPINB1 SERPINB5 SIPA1L2 TMED3 TMEM125 TMEM54 TMPRSS4 ZIC2 ZNF426 ZNF655

Column: CAS-107-619-s006.docx-1-Table_S2_continued_8
Caption: Table S2. Differentially expressed genes between two phenotypes (top‐ranked 50)  Click here for additional data file
Genes (46): ACSM3 AGR2 AKR1B10 BCL2L14 C4BPB CAMK2N1 CBLC CD9 CDH1 COXFA4L3 CYP1B1 DPP4 EIF1AY FBP1 FOXA1 FZD7 GATA6 GBP3 GRHL2 GRHL3 HSH2D IFI27 IL18 IL33 KCNQ1 LGALS3 LGALS4 LXN METRNL MGMT MLPH NIPAL2 NMU PDLIM1 PLBD1 PPFIBP2 RAB25 S100A14 SERPINB1 SLC7A7 TJP3 TLE1 TMED3 TSPAN8 ZIC2 ZNF655
